Paper: PMC11194587
Gene lists read by software from the paper's tables and supplementary files (Rummagene). Names were converted to human gene symbols, whatever the organism studied; row order is not kept.

Column: pnas.2400601121.sapp.pdf-0-Primer_Pair
Genes (10): IL15, PRL, AKR1C1, HAND2, IGFBP1, IL6, GAPDH, IL1B, CXCL8, PGR
